Paper: PMC9879932
Source: Rummagene, which extracts columns of genes from supplementary tables. Genes are given as human symbols even where the study used another organism, and not in the table's order.

Column: 41419_2023_5600_MOESM3_ESM.xlsx-Table_S2-Unnamed_1
Caption: immunoprecipitation followed by MS analysis. The complete interaction data is provided in Supplementary Table **S1**  Supplementary Tables
Genes (38): CDC37 CETN1 CETN2 CETN3 COPA DUS1L EZH2 FKBP5 FKBP6 HADHA HSF2 HUWE1 IMPG1 IPO7 IPO9 KRR1 MCM6 MED17 MED18 MED8 NAMPT NUP85 PDCD2 PPM1G PPP5C PPP6R1 PPP6R2 PPP6R3 PTCD2 RBCK1 RPN1 SHPRH STING1 STIP1 STUB1 TP53 UBR5 USP44

Column: 41419_2023_5600_MOESM3_ESM.xlsx-Table_S3-Table_S3_Percent_of_identical_residues_between_human_USP49_protein_and_its_paralogs
Caption: immunoprecipitation followed by MS analysis. The complete interaction data is provided in Supplementary Table **S1**  Supplementary Tables
Genes (70): USP1 USP10 USP11 USP13 USP14 USP15 USP16 USP17L1 USP17L10 USP17L11 USP17L12 USP17L13 USP17L15 USP17L17 USP17L18 USP17L19 USP17L2 USP17L20 USP17L21 USP17L22 USP17L24 USP17L25 USP17L26 USP17L27 USP17L28 USP17L29 USP17L3 USP17L30 USP17L4 USP17L5 USP17L7 USP17L8 USP18 USP19 USP2 USP20 USP21 USP22 USP24 USP25 USP26 USP27X USP28 USP29 USP3 USP30 USP31 USP32 USP33 USP34 USP35 USP36 USP37 USP38 USP4 USP40 USP42 USP43 USP44 USP45 USP47 USP48 USP5 USP50 USP51 USP6 USP7 USP8 USP9X USP9Y

Column: 41419_2023_5600_MOESM3_ESM.xlsx-Table_S3-Unnamed_1
Caption: immunoprecipitation followed by MS analysis. The complete interaction data is provided in Supplementary Table **S1**  Supplementary Tables
Genes (71): USP1 USP10 USP11 USP13 USP14 USP15 USP16 USP17L1 USP17L10 USP17L11 USP17L12 USP17L13 USP17L15 USP17L17 USP17L18 USP17L19 USP17L2 USP17L20 USP17L21 USP17L22 USP17L23 USP17L24 USP17L25 USP17L26 USP17L27 USP17L28 USP17L29 USP17L3 USP17L30 USP17L4 USP17L5 USP17L7 USP17L8 USP18 USP19 USP2 USP20 USP21 USP22 USP24 USP25 USP26 USP27X USP28 USP29 USP3 USP30 USP31 USP32 USP33 USP34 USP35 USP36 USP37 USP38 USP4 USP40 USP42 USP43 USP44 USP45 USP47 USP48 USP5 USP50 USP51 USP6 USP7 USP8 USP9X USP9Y
